Paper: PMC12356864 (part 1 of 4)
Gene lists read by software from the paper's tables and supplementary files (Rummagene). Names were converted to human gene symbols, whatever the organism studied; row order is not kept.

Column: 41698_2025_1023_MOESM2_ESM.xlsx-Additional_file_5_Table_S2-Unnamed_2
Genes (2469): FGD6, GPX3, SRRM2, NGEF, ABAT, TJP2, SIRPA, MAGI2, CARHSP1, KNDC1, ZEB2, PUM1, ZIC5, NECAB2, RPS6KA2, IGDCC3, MED9, CXCL5, ADGRB2, MGLL, SMOC2, ZBTB46, FOLR2, RASSF5, TMEFF1, EGLN1, FBXW11, PDXK, DDAH1, TFAP2E, NAV2, H1-1, NFIX, ZNF518B, SUSD4, SLC27A3, IZUMO1, LUZP2, MET, CSRP2, SYNE3, TMEM71, WFDC13, LRRC8E, PIK3R6, IGSF21, DMRTA2, PLCH1, PSD2, ACOT9, HERC5, GFRA1, PRMT2, MGAT5, DCTPP1, ANKRD11, DAPK1, MYH15, NUS1, MYO18A, UBXN11, SLC6A20, SMYD3, EVI5L, SLC7A5, SCGB2B2, CAP2, CASQ1, KLK10, SMYD1, ABCG4, CRACR2A, SLC4A8, NEGR1, CREB3L1, NMNAT2, GJA5, SDC1, HTR3B, LAMB3, PTPRU, HFM1, CD9, SPATA16, PTGS2, PRXL2A, NCKAP5, BEST3, SASH1, RDH13, CHRDL2, FMNL1, DNAH5, RGS20, BAIAP2, HMOX1, ADCY6, CELF3, RNF32, A4GALT, ISG20, FAM131B, LGI3, GRB14, NMNAT3, RCSD1, LRRC10B, PREP, GSN, SLC38A3, SLC45A4, AKAP13, ARHGEF10, THSD4, GUK1, MFAP2, CARMIL1, CASP2, BTG3, KLHL30, SERTAD2, PDE7B, MALL, NOTUM, ZBTB20, ACP6, LGR4, PON2, FABP5, PBX1, AFF3, SPNS2, IL36R, BRSK1, FOXD3, FUT4, ARHGAP22, SLC6A3, SHB, ODC1, PIK3R3, LRRN4, TRPM1, SNAPC1, KRT28, SKOR1, HS3ST3B1, GTSF1L, RALBP1, ELK3, CNIH3, GAL, PROK2, ATP11A, RNF144A, MAN1B1, BAG2, UNC5A, FAM110B, ARL9, ZG16B, RLBP1, SOX30, MAPK4, GCSAML, TOMM20L, MYH7B, ST6GALNAC5, SLC9B2, GMPR, IQSEC1, IQCE, LDHB, LAMA1, PEX7, DPP10, MYT1L, P3H1, MRPS6, KLF17, WDR25, MECOM, LASP1, MAP1LC3B2, SLC67A1, MFSD2B, SLC11A1, APBB2, PHLDB2, SHCBP1, ANKRD24, LAMA4, C1orf21, SHC2, SLC38A10, SLC6A7, SRRM4, TSPAN5, CST7, SOX2, SLC6A19, USH1C, SYT8, PPP2R2B, SLIT3, TIMP2, FOXN2, C1orf174, CXCL12, FKBP2, HHLA2, ASAP1, STAT3, LRP2, BHLHA9, AGAP2, LRRC8B, PARVG, BACH2, HTRA3, SNN, ALDH2, EMILIN3, SLC66A3, SLC5A10, UBE2L3, C2orf81, MAPK13, OLIG3, SLPI, ALPL, CACNA1G, MIXL1, CTSC, TCF19, OR2L13, HDAC9, ZNF541, PSMB5, SVBP, TACR1, CNKSR3, CDC25B, TRIM54, PARD3, STAC, EOMES, FAM184B, FBXL22, MSGN1, NPTN, MTSS2, CHAC1, PAX7, KANK3, CYP2W1, IL17RD, ADGRG1, SNX29, PDSS2, SORBS2, SPRED3, PEBP4, GPD2, TBC1D15, NUAK2, BCAS4, KATNIP, OPN4, MCM3AP, CACNA2D2, NPAS3, FLNA, MAG, TGFBR3, VAX2, TCL1A, CRYBA1, ZNF775, SPTBN2, STK38L, CCDC88B, MMP1, LMO3, NIPSNAP3B, GLOD4, SMYD5, KIF18B, MS4A8, DEPP1, TNFAIP2, OSBPL6, ABL2, TBX2, NT5E, SLC8A2, PPP1R18, SLFN12L, LIMD2, EFNA2, ZIC2, PAPPA, FBXO41, PDPN, RAD51C, AQP2, CRISPLD1, TNS1, KCP, ETV6, PCNT, GRIP1, SPEF2, BACE2, NELFB, CDH11, EFHB, GPR37, TNNT1, HPCAL1, RASGRF2, SLIT2, EN1, TAF1B, TNRC6A, FRMD6, C8A, ATP1A4, TMEM42, SLC66A2, SLC23A2, LBR, MYC, CASP14, ZNF831, SLC35E4, RAPGEF4, MDC1, SYN3, N4BP3, TREML2, NR2E3, MEIS3, TSPAN32, LARGE2, SEL1L3, DLC1, NCDN, GRHL3, PC, KCNJ9, ORAI2, S100A4, SAMD12, ATXN7L1, FGF19, TICAM1, HLA-DRA, DEUP1, TANC1, TRAPPC9, EPHB3, IGF2BP3, SLAMF8, IRAG2, TRIM27, THRB, ABCF3, RETN, SRCIN1, FCN2, CELF4, KCNN1, CEACAM5, SH3TC1, IQGAP2, EIF2AK2, SLC16A3, SPMIP4, SH3BP4, ANK3, NTN1, CKAP4, CLCN6, ASPSCR1, LSP1, SEC13, IGFBP7, TTC31, GABPB1, STEAP3, IVNS1ABP, PFKFB3, SH3RF3, TRAIP, VKORC1, ELP3, TYRO3, EPAS1, CEBPG, LARP1, OSBPL10, MGMT, TNNT2, MYL10, ALDH1L2, SHMT2, SH3BGRL3, TACC2, HLA-DMB, CCL24, CORIN, FUT1, KDM2B, KDM3B, SH2B3, DDAH2, PDCD5, MAPKAP1, OLFM1, KIAA1191, NUPR1, EXD3, ZFAND1, NRTN, CRISPLD2, ISCA1, DUSP2, BMPER, TNFRSF13C, NPFFR1, SLC25A33, COMMD10, GALNT9, SLC29A1, PLEKHA2, CALML4, HMGA1, EML1, TM4SF4, CHRNB1, AHRR, SORL1, DNAJB6, QSOX1, LRRC74A, MICAL3, UBR5, SH2D2A, LY6G5C, INSYN1, HUNK, TRAF3IP3, PCTP, ZNF628, RTP5, SEMA3B, TMPRSS6, BCL11B, TINAGL1, SMURF1, GABRD, GSTA3, ANP32B, HTRA4, BAHCC1, FOXJ1, RPS4X, DENND2A, KCNK3, KCTD17, POU4F1, ARL14, ZC3HAV1L, MEX3A, PTCH1, CYS1, ANKRD34B, FLRT2, SLC16A1, BPIFB3, SLC13A1, FNDC9, C1orf198, SLC9A4, DISP3, KLHL38, DNASE1L3, ARHGEF3, CA12, ANKS1B, IQCK, TNFRSF8, CCDC85A, TMCC2, PRDM14, RPH3AL, FHAD1, FGFBP2, HS3ST6, GPR20, SERTAD4, RNF44, CD82, ENO1, SLC25A51, ADAMTS2, SPSB1, COL13A1, CAPN2, JARID2, VPS37B, ARK2C, CAVIN3, RELN, BFSP1, FBXL7, GDPD5, ITFG2, TMC3, LYN, LRRK1, FXYD5, LHX1, TUBGCP3, ARSD, MCF2L, BOC, EDNRB, ANKRD39, MYO1H, COX6B2, HIF3A, PIWIL3, SPMIP8, EHD1, GPD1L, DLX6, GRAMD1B, NDRG2, EPHA10, MARCHF1, PTPRM, PLEKHS1, PIP4P2, NACC2, PDZD2, NDRG1, GMDS, CD93, FABP7, TRIP4, FSCN1, MOCOS, MAGI1, RGS10, TG, FLT3LG, SNX18, DPYSL2, GORASP2, TLCD3A, COL19A1, DBI, CAMTA1, MEAK7, IL17RA, CAPN1, LIPC, PSMG4, COA1, RGS17, FBF1, ASCL2, SIX6, RBP2, LMO7, WIZ, LTBP4, GNB4, DUSP7, TBC1D31, PIK3AP1, HEBP2, CACNA2D3, BAMBI, SLC6A11, MTM1, KIF5C, CABIN1, SLC2A7, HOXD11, ESRRG, ARID3A, BNIP3, ABCD1, UBE2F, GRM6, TSPAN9, RPS6KC1, FER1L5, BHLHE22, CLDN10, KAT2B, TAFA1, CADPS2, TMEM40, MAPT, IFFO2, NES, KLHL29, EEIG2, CFAP43, IL10RA, KSR1, IQCJ, ANKH, RAB27A, SMPD3, ZNF516, GRIK3, SLC26A5, PIP, OPRL1, PREX1, MCM2, RTN4RL1, PAX5, URI1, FBLIM1, PSD3, FAIM2, NLRP8, WFDC10B, CDH13, PDIA5, TIGD2, NFAM1, MPP2, EXOC3L2, FAM78B, PALM, NEDD9, GREM1, ARID1B, GPIHBP1, CARD14, KIF6, PIGB, VARS1, MUC2, DES, CACNG1, LRRN2, ERC2, TECTA, BMAL2, BEST1, ORAI3, SLC1A5, CUX1, PLEKHA7, VAPA, GRIP2, NTNG2, RSPH14, SRRM3, MRC2, ETNK1, WNT6, LPIN3, BPIFB4, ST3GAL2, ANO1, RHOU, OVOL1, CFAP410, TRIO, ANK1, SCD5, SORBS1, SPTBN1, PRRC2A, APOC2, VPS13D, CST9L, CLYBL, DOK3, AKT3, PRKG1, SRPK1, VGLL4, AKR1B1, TCEA1, ONECUT1, BRI3, MNDA, BMP7, PLEKHA6, CTHRC1, TAS2R40, NKAIN3, HCFC1, ELAVL4, MS4A10, ANXA2R, MTPAP, S100A3, MORN1, EPHX4, MCM3, GDAP1L1, XRN1, KRTAP12-3, HLTF, PNPLA3, PLXNA2, WNT2, ADTRP, THBS3, NID1, SMCP, TIMMDC1, PTPN14, RPP25, COMP, BTBD9, OGDH, HLX, LPL, TEX19, LFNG, TNR, RRAD, MAT1A, CLRN1, ERICH4, WWOX, NAGS, IFFO1, IRAK2, KCNK5, HLA-F, SUGCT, FAM171A1, PARP10, KCNMB2, KRT34, RING1, ST3GAL3, YOD1, DNMT3A, SPTBN4, FKBP10, SHISA3, MFSD2A, MSANTD1, KIF26B, TNS3, NUP153, SLC14A1, CDH23, FUBP1, LMX1B, LRRC61, ERRFI1, RDH5, ASIC4, RORA, PCSK6, CR1L, SEPHS2, RAB3IP, SRI, TMPRSS5, TAL1, TTYH2, TBXAS1, DSCC1, LRRC25, AFAP1L1, KIAA0513, PABPC4L, TLK1, PLS1, LMF1, MYOG, CDH4, LY6D, C1QA, ADARB2, HIC1, ANKRD1, NAPRT, MCF2L2, USP13, BIK, TSC22D4, DLG4, ADGRL1, ATPAF2, ACSF3, TLL2, MED1, HHATL, PIP5K1A, PTPRO, UMODL1, B3GNT7, DLX2, RECQL5, CACNA1I, IGF2R, MAP1S, PDE4D, FAM163A, TRIB2, CACNA2D4, FOXN3, MNX1, COX14, PTK2B, SLIT1, CATSPERE, PKIA, OTOP3, DNMT3B, FLT3, UNC93B1, TREM1, SPPL2C, LAPTM4A, MMP2, CPEB3, HIVEP2, SH2D6, MS4A13, SPECC1, RTN1, PRKAG2, ABI1, TENT5A, DPP4, CPNE4, PRDM15, ADCY3, ADD1, IL6R, PCOLCE, AANAT, LGALS2, TLX3, QRFP, RIPOR3, COL23A1, SHISAL1, TRIM34, PRPF38B, PLSCR1, MYBBP1A, COCH, CPA6, MS4A1, GINS1, TH, AK5, TAMALIN, PABPC4, TAGLN2, CDK14, RAD21, CRIM1, HES2, TTLL3, TMEM63C, VWA7, ISG15, NEK6, ZFPM1, TXLNG, BRSK2, RASSF4, VASN, PTGFRN, MXD3, EXOC8, TSPYL5, HPDL, LRRC1, SLC25A42, ZFR2, INPP4B, ADCY9, RIN3, TNFRSF11B, SPRTN, ADGRE1, TTLL5, CRYBB1, ILF3, AQP4, DNAJB5, DLST, RPUSD1, PRICKLE1, STK39, TBC1D24, CPNE7, KCNQ2, SNTA1, SIGLEC15, NISCH, NCK2, TTLL8, SLC47A1, ZSWIM6, ESYT2, PRIMA1, SOX6, USP4, CACNA1A, GABRP, CFD, IFI27, ZHX2, ARPC1B, ARID5B, KRTAP1-5, CELSR1, TMC6, HTR7, ABCC3, ARID3C, SUMO3, CYTL1, TBKBP1, SURF6, C14orf93, CCDC47, B4GALT6, FOXL2NB, ARHGAP44, NIPA2, CDCA7, MACROD2, ANKRD27, PLXND1, TSPAN4, MTMR2, CYFIP2, TRIM2, PRELID2, CDCA3, RAD51B, PCDH8, RAB29, ITPR1, SLC5A8, SMIM43, RNASE1, SLC35G1, SPINK2, IGF2BP1, COL20A1, MFHAS1, TMIGD2, OSGIN2, S100B, TGFB2, PPP1CC, SNAPC2, NFYB, CPD, AUH, ABHD3, TTLL11, ADGRV1, VLDLR, ADAMTS13, CDHR5, STAMBPL1, ADAMTS8, LPAR5, SORT1, RBM38, WDR59, ZNF362, RXRA, RBMS2, KLF13, RGMA, PRRT4, ASAP2, CRACDL, ABLIM1, H2BC12, XIRP1, ATP8B2, PITPNC1, HUS1, SLC25A18, MELTF, PQBP1, IL2RA, SGSM1, VWA3B, P2RY13, CNDP2, CCR1, ELFN2, FAM167A, SERGEF, EPS8L2, RCCD1, HSPB2, ESYT3, MBLAC1, RYR1, TCAP, PRKCZ, WNT3A, RNF145, RP1, EEIG1, DENND2B, MLC1, GPR139, MBNL1, TRABD, UBXN7, CA10, CLPB, ASPHD2, GPR12, APOE, RAB37, RFLNA, DBNDD1, ZNF8, PODNL1, NSMCE2, CDC25A, PLIN5, METTL17, ZNF608, BGLAP, ATG13, PRR3, SLC2A6, CAPN12, RBP1, FYB2, DOK7, AMZ1, MACROD1, UGT8, LRP5, ZIC1, BARHL2, ST8SIA1, HSD17B8, EMILIN2, NME6, DLG2, LMO4, MVB12A, TSPEAR, NTM, RBPJL, GPT2, MLF1, ROR1, FASTKD4, THADA, HCN2, KCNN3, PDE11A, RNF157, AKAP1, RAPSN, RACK1, IFT140, PYY, PKD1L1, IL2RB, MYOF, CHST2, DDR1, LSAMP, MPZL1, BASP1, FAM169A, WNK2, OPRD1, RANBP10, SGPP2, TCERG1L, SLC5A2, BAG6, LAPTM5, EFCC1, MUC4, LIX1L, ZAP70, SDE2, REX1BD, ALX4, FBXL18, MAPK10, ORC4, SPOCK3, SAMD14, UNC5C, IGFBP3, SLC2A1, GNA12, NRXN3, NEDD4L, TMEM131L, DHRS9, NPY, HNF4A, KHSRP, SNRNP48, RNF216, PMEPA1, NEURL2, HAS2, CPZ, OAF, EFR3B, SSBP2, SLC41A1, MIA, KY, XXYLT1, NFE2, MX1, CCN6, KIFC2, OLFML1, ESPN, AIFM2, FAM217B, CCNJ, WDR77, TYROBP, GNAS, TBC1D32, DNM3, KLRG2, NAV1, BPI, CACNG2, PIEZO2, FGFR2, PRTN3, GRIN3B, SLC25A13, PARVA, TMEM132A, CFLAR, SHISAL2A, AIRE, BDH1, SLC7A7, PTPRN2, NKD2, GPRC5C, ZNF532, PARP14, PTK7, USP6NL, CFAP65, NOL3, ACRBP, SLC17A8, TRNT1, ATP2B4, CREM, NOTCH1, SMAD7, CCR8, NUDT1, COTL1, HENMT1, GALNT18, HEG1, PAG1, TUFT1, ABR, COXFA4L2, S1PR4, METTL13, ARHGEF10L, BEGAIN, CACNA1H, SERPINB9, GGN, EMC8, TRIM71, SCGB3A1, BIN2, RAB40B, PNPLA7, RASAL3, FFAR2, UQCC2, ITGAM, ZFR, PRDM2, GHR, TBCD, ALAS1, SEC14L3, ZNF800, SRSF7, EHBP1, RPS20, ADAP1, POMC, CIBAR2, GCM1, WRNIP1, NKX2-5, SDF4, GNL1, PPM1H, DLEC1, PRKACA, MAP4K4, BARD1, OTOS, LDB3, STK3, CLDN2, CORO6, CAV1, TLR1, TRPC3, ADORA3, PBX2, CERCAM, SACK1A, ITGA9, LRP8, IRF5, CFAP74, MACROH2A2, PLCG1, C8B, TP73, UCN, EXT1, XDH, ACSM5, VSIG8, CLSTN2, MYH14, SCFD2, GFPT2, RGL1, TRIM58, RRBP1, SERPINE2, LRRN1, TRPV4, EIF4G1, ZP1, PAMR1, ADAMTSL3, KCNQ1, AGPAT3, C1GALT1, EPM2AIP1, DYNC1H1, FGD4, PHACTR1, SH2D7, CSF3, FGF18, PFKFB2, ADORA1, GDNF, CACNA1F, CACNA1C, EDA2R, RAB5C, ACSF2, TPSD1, C11orf91, SRGAP3, DEPDC7, UMOD, PSMD6, TCF25, IL1RN, KLHL34, TGM3, PKHD1, LMX1A, YPEL3, SFRP2, ITIH5, ASXL1, CIMAP1D, GFAP, TNRC6C, RARB, TM4SF18, GALNT14, INS, GRIK4, SHANK1, PTPN22, CCNA1, CDK6, TPM3, FNDC1, AP2B1, ATP8A2, TRAF3, SLC6A12, DLX1, KCNS1, HOXA11, BCAR1, PRKX, UCHL1, PRELID3A, FOXH1, SYNJ2, HSBP1, RREB1, STK33, TMPRSS2, RAET1E, GASK1A, SEMA6B, JADE2, PCGF3, TMPRSS13, TM4SF1, ALDH3A1, CHRM1, ELOVL3, MAN1C1, MAPK12, NEU4, GJA4, PARP1, TM4SF19, SHOX2, PLD1, RWDD2B, NPR3, BCAT1, CHD8, ATXN1, LITAF, CD247, SERPINF1, ARHGAP40, SYPL1, SYT17, RPIA, TIGD4, AQP1, WWTR1, NSUN4, IL12RB2, DENND1C, PLEKHH1, TAF4, DOK5, MARCHF3, BCR, SLC22A8, ASB2, TPGS1, TBC1D14, SLC44A2, PAX3, CPLX4, FBXL6, DIPK1B, GAL3ST4, CDC42EP1, TET3, SIM1, CHRNA3, PCYT1B, ANKRD23, RNF220, B4GALNT3, NEURL1B, C5AR1, B3GALT4, KDR, KDELR1, LPIN1, CPNE2, EEF1A2, AGBL1, CARNS1, EMP1, DAPP1, NTRK2, CTSZ, KRTAP5-9, PEX2, TNXB, ABCA4, KCNH1, ABHD2, TBL1X, PRAC1, SAMD11, CLEC16A, SH3KBP1, ADSS1, CHST4, TFR2, SNAP47, EXOC3L4, FURIN, INS-IGF2, METTL8, SYNGR1, CASP8, KCNMA1, PIEZO1, SLC35C1, ADAMTS17, CRHBP, CYB561D1, SLC38A8, KCNAB2, TNFAIP8, CD8A, IL12RB1, RET, COL11A2, CACFD1, GIMAP8, EXPH5, WNT11, PSCA, C1orf162, IGF2, OR1C1, MEGF6, NCOA4, SBNO2, FABP3, ZNF385A, CPS1, FRMD4B, FAM53C, PRSS12, LHPP, PRKCG, SMTNL1, SH2B1, LRRC47, DUSP16, RBM15, TSPOAP1, PDE10A, PAX8, SH3PXD2A, INA, SLFN5, TBC1D16, SLX9, TCF7L2, PCMT1, EPHA8, TBC1D1, YPEL5, ADCY4, ANKFN1, FUT3, COL4A2, MCC, ZNF862, IRAK1, ZSWIM4, MGST1, PLEKHM3, THBS2, ADAMTS12, PPL, PITX1, ECHDC1, COL9A2, ID3, NOS1AP, FADS2, COL17A1, SNX31, COL28A1, UBASH3A, HECW1, FOXE1, SERINC5, PITRM1, MAB21L4, PRKCA, MCOLN2, CXCR1, TAP1, AKIRIN2, ZNF451, ANKRD35, MEIS2, RBP7, ITPKB, SSC4D, MAD1L1, B3GNT5, ABCC8, EPB41, ANO10, CEP55, GRN, GALNT16, CTPS1, FBXL13, ACOT7, ALOX5, NR4A1, ITPK1, B4GALT1, FRMD4A, JCAD, NKAIN1, IMP4, PTPRG, FYN, NPHP4, GJB3, HOXA10, KLHL14, CHD7, STPG4, SCN2B, CTRC, ITGA4, CCDC40, ADAMTSL5, CFAP46, KRT79, TCEA2, MACF1, SLC12A7, FBLN7, CDIP1, MYO18B, GUCA1A, LTB4R2, SOX18, RPS18, TLR5, PLAC9, TMEM201, PPARG, SEC16B, LRP1, SCMH1, GREB1, UBAC2, PFKP, PRAP1, PML, SAMD4A, MINK1, AXDND1, ADPRS, PVALB, LOXL1, PADI1, IRAG1, ARRDC1, GNG7, PTTG1, GFPT1, ASTN2, ATP9A, RXFP4, SKI, GRM4, RPS15A, NAF1, HECW2, MOCS1, BSND, ZFTA, IRX6, ROR2, APOC3, LTBP1, SRRT, GPRIN2, DYRK3, PODXL, ACTR3B, MANBAL, CLRN3, JPH3, WDR20, EBF1, MSX2, ADHFE1, RERE, CBX2, TGM6, TMEM154, COQ8A, MATK, ADM2, PANX1, DPF2, SOX9, MYO1D, CAPZB, LDHD, NADK, BICD2, ABTB2, INPP5A, RNASEH2C, OCA2, PHGDH, EGFLAM, KLF6, CGN, MROH6, PLXNA4, SLC30A10, LNX1, LYPD1, TCF15, NECTIN4, PDILT, DAAM2, ADARB1, TM4SF5, HID1, LIN54, GRAP2, CCHCR1, SP9, NR2F1, CABLES1, FST, HACE1, STAU2, CHCHD6, KCNH3, AGAP3, CTDSPL, CHI3L1, SLA, CHEK1, PDCD1, GALNT2, CNTNAP2, TSPAN16, RHPN1, EIF3G, THUMPD3, C11orf21, ACTN4, UBE2Q1, OR6F1, MTUS1, CARMIL2, TRIT1, RUNX1, INAVA, TBX4, H4C13, GLRA1, RAB32, CYTH1, ALDH1A3, SSBP3, CD6, HTR6, TRIM29, SMCO4, AGAP1, TIAM2, ELAVL2, RELT, TNFRSF10A, BAIAP3, VAV2, KLF3, CCDC136, CBFA2T3, C1QL2, RAI14, SH3BP2, PCCA, WNT7B, PPP1R3G, HK3, RNFT2, PAQR9, HOXD13, SH3PXD2B, WNT3, AFAP1, CCDC89, IL2RG, RUNX3, DBNL, EML4, KIFC1, ADAMTS3, MYO3A, LY96, F10, MLN, SLC8A1, MRPS14, CCDC85C, GDF15, SPATA13, STK10, LDLRAD4, TIPE3, SOX11, NGFR, PCLO, KLHL17, DAB2IP, PNOC, SPG7, DDC, KLF14, OR14A16, GIPR, LHCGR, DTNB, DNAH10, CYP2F1, NKX6-3, ARMH1, MUSK, COL9A3, NEDD4, SRL, SINHCAF, KASH5, SLC43A3, GAB2, RAPGEFL1, NTRK1, MYO1G, CA9, AUTS2, LZTS2, AHNAK, PPM1F, AKAP19, VWA5B1, STON1-GTF2A1L, SHANK2, CDK2AP1, MSRB1, NINJ2, LIMCH1, TBC1D23, COL12A1, GSE1, LEMD2, CXCR4, ELOVL1, RNF144B, MAPRE3, GP2, TMC7, DEFB132, SLCO3A1, PACSIN2, PPFIBP1, MYOZ3, SLC46A2, EFNA4, S100A10, GPSM2, KCNQ3, IL1RAP, SDHB, TMEM43, NAGK, COL16A1, OR6V1, GRAMD2A, DRC8, ZNF311, AMN, ADAM8, MARCHF10, SYN2, IFT38, SFT2D2, LRRC32, ANGPT1, SLC51A, CSF3R, CPXM2, RASA3, C1orf159, CD48, BPIFA2, ARF1, LRP4, ZNF185, UCKL1, SDCBP2, IL10, BEND4, CCT5, CA4, EIPR1, GLI3, STING1, ARL4A, SRMS, LRRC4C, UBR2, CAB39, ME3, CTBP2, PELO, GAA, VOPP1, NCALD, GNG12, NLRP12, MAP3K7CL, ETS2, CPSF4L, SLC30A2, E2F1, SLC5A11, ZXDC, TCEANC2, TEX26, CPM, SPOCK2, EMX2, ZNF710, PTH2R, PRKAR1B, ZNF212, GYPC, TBR1, PELI3, CD22, GAREM2, HDAC11, ISL2, ELK4, CPLX1, RPL23A, TXNDC12, MSRA, FAM124B, CST11, STRA8, RELB, ITGB2, GRIA1, MSLN, TTYH3, TBC1D5, GYG1, PGD, TTBK1, LEFTY2, KCNK13, EBF3, FUOM, TFEB, CLIC3, RPL4, PUF60, CRYBB2, SKA2, CACNB2, DAB1, NDFIP1, APPL2, PLD5, FOLR1, TNFSF13B, JAKMIP3, TTC9, PLPBP, ARHGAP29, SCLY, HLA-E, BHLHE40, ASB10, ACAP2, PLOD2, CREBBP, STPG1, GTF2IRD1, PEG10, GPR55, CYSTM1, PLXNC1, CORO7, IL1R2, ERICH6, CD36, SPON2, SYNCRIP, HAMP, VIPR2, ZNF454, FN1, ZNF462, ACTR3C, RASSF1, IZUMO1R, IL4I1, WWC1, ST6GAL1, SRC, SEMA7A, DOCK4, ERG, DIP2C, KIAA1614, PRPF3, KCNH8, METTL22, ZNF184, CPNE5, TUBB1, PKIB, PGLYRP2, NCS1, POU3F3, KCNA2, SELPLG, GPATCH4, DYSF, GZMB, EFEMP1, DNAJC9, MAP1B, CCNP, BRME1, NFE2L3, PRR35, ZBTB16, TRAM1, ABRAXAS2, SLC22A3, TRAF2, SLC49A4, P2RY6, MIDEAS, ZDHHC11, STXBP5L, MUCL3, TCF7L1, TECPR2, TENM4, EHD4, HSPB7, TANGO6, MTARC1, IRS1, ATP10A, IL15RA, PBXIP1, MCEMP1, BMERB1, GJA3, AQP11, BCL2L14, PAX6, ERBB2, GABBR1, GAS1, VXN, AGRN, KCNK9, ECEL1, KCNA6, PDGFRA, GFI1, ST6GALNAC3, ANO2, ABLIM2, CALML5, SIRAL2, AGO2, OR10G2, GPC5, KCNN4, ATP6V0C, MESP1, CYP26B1, RADIL, USP7, IL22RA2, POU2F2, TMEM101, PDLIM2, FOSB, ZNF25, CCDC90B, ATPSCKMT, CD58, PPM1L, HEPHL1, SHF, AGT, ADD2, PALLD, ZMAT5, RASAL2, METAP1D, RPTOR, PPARD, IRF1, MNMIP1, FRMD3, RPL23, TRERF1, SUN1, PDZK1IP1, CFAP221, ADCY1, SEC23B, FSTL4, ARSB, CYP4F22, MARCHF11, PVR, KIF17, SLC43A2, SLC1A2, PDE4C, NUP93, GPM6B, SPG21, BCL11A, RAP1GAP, NPS, MAML2, GCNT2, NMUR2, NOD2, KSR2, ERICH1, KIRREL2, NPSR1, GRAMD4, SPECC1L, WFDC6, HOXD10, RIPK4, CTRB2, SDHA, FRMD1, PLCL2, PNKD, ECT2L, SLC2A5, CCDC87, XYLT1, TRIM9, FERMT1, MSI2, IHH, PLA2G4E, CHADL, LMTK1, CDK5R1, TLR9, HGFAC, MICALL2, MINDY4, PRTFDC1, BCAN, PHYHIPL, CHRD, C20orf141, BABAM2, SELENBP1, TCL1B, PRR5L, CHRM4, FFAR3, MYH9, HTR1E, CALHM6, C6orf15, MMP17, SLC4A11, ISM2, GNB1L, ATP8B3, LAMA3, ERICH3, LY6G6D, SBF2, CUX2, C1QB, GPR39, GMEB2, SORCS1, ITM2C, NT5DC2, ZSCAN18, ANGEL1, HOXA1, SLC7A9, ITGA1, TRIM41, AIRIM, DYRK2, CLCC1, FAM124A, CD109, AKAP6, GRK5, FOXK1, RASSF2, TMEM37, DOK4, MVB12B, RGS12, PSTPIP1, SLC15A3, PLEC, ACSBG2, CHST8, STARD13, ABLIM3, ARL3, TMEM9, AOPEP, SHROOM1, TLX1, C11orf86, DAGLA, OTX1, SLC28A2, DMKN, SIX4, TAP2, ARHGEF11, TRPM5, SCUBE3, GLRX, CPT1A, GJB1, RP1L1, TRIM7, ATG5, DRC9, CT83, KLF12, PHYKPL, MLXIP, RAC1, PNLIPRP2, HAND2, COL5A1, TPM4, VWC2, C1QTNF1, MYL3, TDRD5, FAM53B, PXDN, C5orf15, HDAC4, TMCC1, ECHDC2, FCRLB, ARL4C, USP18, VAC14, FBP1, CNTNAP5, AGBL4, CBFB, YBEY, NAV3, CELF2, IL21R, CENPV, GIT1, UNKL, ICAM4, MYO1A, ZBTB11, COL1A1, ECE1, PLBD1, SPPL2B, MYLK, ATOH8, KCND3, TCHP, URAD, RASD2, AK8, USP10, ELFN1, CASP9, SSBP4, PIK3R1, PLCH2, ELANE, PROM1, CRY2, PIK3R2, ADAMTS7, SGIP1, CPLANE1, PYGO2, AASS, TIAM1, F2R, TRIM13, QTGAL, A2ML1, ODF1, ATP13A1, ONECUT2, FNDC11, NXF1, C9orf50, EMX1, GPR162, FGF17, NRM, INSR, PRICKLE2, HTR3D, ESR1, FBRSL1, TSPAN12, WSB1, WNT4, COPS8, STIM1, CIDEA, NBEA, NF2, CCSER2, NTMT1, MYO1E, UBTD1, CMIP, GARIN5B, COL18A1, WDR91, PTPRE, TET1, DNAJC6, ABHD8, MIOS, AOX1, KRT80, DNLZ, SHANK3, MATN2, HDHD5, MYO9A, RORC, MPPED1, CYFIP1, RASGRF1, B3GNT2, CTSG, SH3TC2, RAMP1, KRTDAP, S100A8, EHF, VWCE, SGK1, MYO10, EIF4A3, STK32C, CHST3, UBXN10, PARP12, TAFA3, CHRDL1, SNAPC5, SLC9A3, CDKL1, EXTL3, WNT9A, C16orf89, CREB3L2, IMMP2L, WNT2B, KCNH4, SLAMF7, TRIP10, SCUBE1, GSAP, ECHS1, TAS1R1, ELF5, HSD11B1, SYTL3, ATG10, ADGRF5, PRR5-ARHGAP8, PUS1, COLEC12, IL27, QRSL1, MATR3, RBMS1, LPIN2, FYB1, TESC, PRAME, CACHD1, CDK18, NTN5, UNC5B, PRKCH, TEAD1, FKBP11, BCAP31, RASIP1, DSCAML1, SLC33A1, MED7, HMX3, CCDC167, SND1, GBX2, OR11L1, SIPA1, STXBP1, SIGIRR, SH2B2, L3MBTL3, CD79B, PSORS1C1, AMN1, VIT, NHERF2, KIAA1217, PRR5, SLC41A3, PAPPA2, ADGRB1, CBX6, BMPR1B, RAB11FIP3, TRPC4AP, BFSP2, TRIM17, CCL5, COL26A1, BTBD3, ADCY5, RPL22L1, S100A9, RPH3A, IL1B, LRRIQ4, SQLE, SLCO4A1, TMC8, KCNIP3, HHAT, TCHH, NLRP4, SGMS1, HYAL2, VILL, UBE3C, KCTD5, TLL1, LAPTM4B, F2RL1, NEU1, NAPSA, DHCR24, DSC3, CTNNA3, NFATC1, GRID2, CHST11, CCDC13, USP2, PITPNA, FGR, DHFR, ARHGEF7, HSPBP1, RAB5IF, HAND1, ZNF34, TMEM216, MEOX1, UBR4, PAQR6, CNTFR, DHX16, ZMIZ1, FAM50B, UBE2I, LIN9, ARRDC5, ZNF572, C3orf18, OR51B4, HOXC10, EPB41L3, SPA17, KCNJ2, RUBCN, HPCAL4, UNC13D, FMNL3, LAMP5, CCNI, KRR1, DGKG, SYT9, ITPRIP, MBD3, SHROOM3, NOP56, ARNT2, PSMB9, NCOR2, SRPRB, SLC49A3, FAM53A, RCN1, MAMDC2, SLC44A4, GLIS1, XPO6, HSP90AA1, NAPG, KCNG1, TSNARE1, SMPD1, PMP22, BRCA2, TLCD3B, E2F5, MTHFD1L
